Paper: PMC9883168
Gene lists read by software from the paper's tables and supplementary files (Rummagene). Names were converted to human gene symbols, whatever the organism studied; row order is not kept.

Column: 41375_2022_1749_MOESM4_ESM.xlsx-Sheet1-Unnamed_1
Caption: GCB DBLCL cell lines HT and K422 (Fig. 3a; Supplementary Fig. 4; Supplementary Table **5**)  Supplementary Table 5
Genes (342): LTA, SPX, WDTC1, CDKN1C, HSH2D, SAMD9, SLC66A2, CYBB, HSPA5, KLHL24, TLR7, POLR3G, SNX22, IGLL5, FMOD, PRDM15, MRTO4, TSR1, ETV4, SETDB2-PHF11, STAT2, FGL2, VEGFA, KLHL5, TCF4, STAT1, TRAPPC6A, LETMD1, BCL7A, YPEL5, JDP2, APOD, TFEB, CFAP73, BCL2, CD180, HSD17B11, DUSP4, ENHO, OAS1, CCNDBP1, KANK2, TSC22D3, KIF26B, PROX1, POLR1G, PHYH, HMGCS1, UCP2, CYTIP, PNP, OSR2, TRAF4, PSAT1, AMD1, DUSP2, RASSF2, HTR3A, NLRP4, TMEM156, ST14, IFI16, RABGAP1, CELSR1, BACH1, RIPOR2, DRC10, WNK2, CCNG2, MYBBP1A, ZNF660-ZNF197, DCAF12, HK2, TFRC, ATAD3B, CDC25A, PNO1, YPEL3, IFIT1, PELI1, TANK, CORO7, TUBB2A, CPNE2, SCARB1, MID1IP1, ZSWIM4, ETV5, PIK3IP1, ANXA6, FOXO1, CALCOCO1, ORAI2, HELZ2, GMFG, CAB39L, ZEB2, BACH2, SLC44A2, MARCHF8, TOMM40, MANF, IFITM1, CYS1, MYBL1, FMNL3, GPSM1, TMEM131L, DUSP6, SMIM14, SYBU, FASN, FCGR2B, TACC1, ZBTB18, FKBP4, HSPA1B, LYAR, HSP90AA1, IFIT3, TNFRSF17, KRCC1, GCSAM, SEMA7A, IFI44L, XAF1, HLA-E, SLC2A5, RAG1, KAZALD1, HES6, OSBPL3, FAM107B, ALDH3B2, NBR1, PKIG, BTG2, IFIT2, CD27, PNPLA8, EEF1A1, P4HA2, TBC1D17, RIMS3, ZNF277, TRIB2, JCHAIN, FCRLB, PLEK, ARHGAP26, IL10RA, AFF3, BRD8, RELB, TRIB3, CDKN1B, DYRK1B, FADS2, RAPGEF1, DDIT4, SERPINA9, GORASP1, NUGGC, MS4A1, MRPS34, DHCR7, CCDC86, OASL, KAT6B, RIGI, TNNI3K, CDK19, ATOSA, RGCC, SCD, NCOA3, ADA, KIAA0040, TOR4A, TAGAP, CORO2A, OAS2, SLC43A2, PTAFR, UBALD2, DUSP5, IRF7, CREB3L4, PTPN6, LONRF3, TRANK1, RCSD1, ZMIZ1, PECAM1, HDAC5, CXCR4, RPF2, CORO1B, PINK1, SAPCD2, PRR15L, TCTN1, SYNE2, ITGB2, SNAI2, EZR, MTURN, JUND, WDR3, C15orf62, HIVEP3, IFI30, SETDB2, ABHD16A, PLEKHG1, FKBP5, TIMCC, CD320, CTSC, GUCY1A1, RAC2, SLC30A4, RERE, TNF, ING4, PNRC1, SLC5A6, IRF8, CACFD1, TCP11L2, RC3H2, ITPRIPL1, SUSD3, CYTH3, TEP1, TXNIP, CDKN2C, TUBA4A, WNT5A, MEF2A, GNG2, PIM2, CTDSP2, WDR45, ROBO2, DUSP7, NATD1, BMP7, EIF2AK3, C2orf81, ERO1B, CD1C, EHD3, OSBPL10, ABCA1, SPOCK2, NOP16, FSBP, FOXO3, CD22, LPP, TMT1A, ELOVL6, PBXIP1, IGBP1, SLAMF6, SEC14L1, CASTOR2, HBP1, IFI6, CREB5, PEX5, MX1, TRAM2, TTLL12, FGD6, ISG15, CTSO, CFAP251, EIF2S1, CREBRF, KLHDC7B, RASAL1, LIN54, ISG20, RAG2, SDC1, CECR2, MX2, ABTB1, MARF1, ABCA7, RRP9, LYL1, SYNPO2, FBXO30, GM2A, TCL1A, NR1D2, NPAS1, MME, GADD45A, SLC12A2, SLC39A8, RUBCNL, PPIF, SLC7A5, GPLD1, ZNF106, SLC17A9, SLC29A1, TNFRSF21, HERC6, PHLDA1, CCDC28A, EEF2, RNF213, LAMP3, RSAD2, ORAI3, SOS2, H2BC5, MAP1LC3C, NYNRIN, SLC1A5, EIF5, NOP2, IRF9, RRP1, ARPC5L, MYBPH, RNF144B, TOP1, RASSF6, LHFPL2, RAI1, MXD3, TXLNB, DDN, ANKRD34A, BBC3, WNT11

Column: 41375_2022_1749_MOESM2_ESM.xlsx-Sheet1-Unnamed_1
Caption: To understand which biologic processes are affected by PI**3**  Supplementary Table 3
Genes (177): PLAC8, RAB11FIP1, TJP2, WNT10A, IL2RB, LMO2, DUSP16, WNK2, PPAN, NLRP7, CD27, TP53I11, ANTXR2, IL17F, KLHL14, SIT1, CD36, TMT1A, IRF8, MYOM1, PITPNM2, FBP1, VGF, TAS1R3, MAP3K7CL, TNS3, NAB2, WARS1, TRAF1, CHN2, NCF1, IL10, PALLD, CBLB, CD79B, JCHAIN, NFKBIE, RIMBP3C, KIAA0040, EBI3, JUN, CLMN, AGFG2, CCDC191, PTPN7, CD226, PTPN6, TXNIP, CCL4, TNF, CD22, CCL22, MXD4, IFIT2, SLC16A4, CPNE5, DGKG, ELFN2, PSTPIP2, NIBAN1, LIME1, SLC31A1, EGR2, DUSP2, DDN, DMRT1, GAB2, THRB, ATOSA, OLFML2A, EPOP, MYH11, GJB6, PHF19, BMP3, ETV5, RGS3, LTA, ZBTB32, IL4I1, ACTN1, PECAM1, HSPB1, TYMP, NAMPT, SMIM14, TNFRSF17, DEGS2, KLF5, LNX1, CD37, NFKBID, TCL1A, CYTH4, ETV4, TGFBR3, LYSMD2, HIC1, LILRB4, PEDS1-UBE2V1, CPLX1, KCNN4, PBXIP1, CCL3, CREB3L1, CEACAM1, SAMD9L, CCL4L2, AHR, RNF144B, CD1C, HEPACAM2, DRAM1, GPER1, MFSD2A, SLC43A2, BCAR3, APBB1IP, EGR3, LAG3, LY86, TPRG1, L1CAM, RGS13, TCL1B, DNMBP, ABTB2, PTP4A3, BTG2, PDCD1, ABCB9, HIVEP3, TMEM119, ADA2, NECTIN1, VPREB3, IGLL1, BATF3, SSPN, NT5C1A, GAS7, WDR91, RNF183, DHRS9, CCDC80, EDN1, GNB3, EGR1, LILRB1, RPL13A, CD274, YPEL5, NFATC1, NXPH4, RIPOR1, IQSEC1, TNIP3, LIMK1, SH2D2A, TESPA1, LTB, FCRLA, JUNB, LILRA1, SGK1, FGD4, PTGER4, BIK, CDHR3, KLHL6, SNX9, ST14, SLC12A7, ASB2, SRGN, MMP7, TNFRSF13C
